Paper: PMC13616355
Gene lists read by software from the paper's tables and supplementary files (Rummagene). Names were converted to human gene symbols, whatever the organism studied; row order is not kept.

Column: ADVS-9999-e77879-s001.xlsx-Table_S7-Table_S7_Glutamate_metabolism_related_DEGs_in_the_RNA-seq_analysis_of_the_in_vitro_collagen_density_model_of_MDA-MB-231
Genes (75): ADCY3, ADCY6, ADSS1, ADSS2, ALDH4A1, ALDH5A1, ASL, ASNS, ASPNAT, ASRGL1, ASS1, CAD, CPS1, DLG4, GFPT1, GLS, GLUL, GNAI1, GNAI2, GNAI3, GNAO1, GNAQ, GNB2, GNB3, GNB4, GNG11, GNG12, GNG13, GNG4, GNG5, GNG7, GNGT2, GOT1, GOT2, GPT2, GRIK2, GRIN1, GRIN2D, GRIN3A, GRK2, GRK3, HOMER1, HOMER3, IL4I1, ITPR1, ITPR2, JMJD7-PLA2G4B, MAPK1, MAPK3, NIT2, PLA2G4A, PLA2G4C, PLA2G4D, PLCB1, PLCB2, PLCB3, PLCB4, PLD1, PLD2, PPAT, PPP3CA, PPP3CB, PPP3R1, PRKACA, PRKACB, PRKCA, RIMKLB, SHANK1, SHANK2, SHANK3, SLC1A1, SLC1A3, SLC38A1, SLC38A2, TRPC1

Column: ADVS-9999-e77879-s001.xlsx-Table_S8-Table_S8_DEGs_in_the_RNA-seq_analysis_of_SAT1_knockdown_of_MDA-MB-231
Genes (222): ACP7, ACTA2, ADRA1D, AKAP12, ALOX5AP, ANK1, ANKRD1, ANXA8, AP3B2, APOBEC3C, APOBEC3G, APOL1, APOL3, ARHGAP22, ARSD, ASB9, ASS1, B3GALT4, B4GALT6, BARX2, BEX3, BEX5, BMERB1, BMP5, BOC, BST2, C11orf86, C1orf226, C3, CA6, CALHM2, CCDC102B, CCL5, CCN3, CCN5, CCNA1, CD14, CD1D, CD226, CDA, CDK15, CDON, CEND1, CFB, CHI3L2, CHST1, CHST15, CILP2, CKMT1A, CLCA2, CNRIP1, COL15A1, COL16A1, COL1A1, COL21A1, COL26A1, COL3A1, COLQ, COXFA4L3, CRYL1, CYP4F12, DAPK1, DCLK1, DHRSX, DIO2, DMBX1, DMRTA1, DNASE1L2, DOK3, DTX4, EFHD1, EIF3CL, EMILIN2, ENO2, ENPP5, EVI2B, FAM167B, FCAR, FGF5, FITM2, FMN1, FN1, FSTL5, GAP43, GAS7, GBP2, GCNT1, GJB2, GLYCTK, HAND1, HECW2, HEY1, HHIPL2, IDH2, IDO1, IFITM2, IFNL1, IGFBP6, IL6R, JAZF1, KALRN, KCNQ2, KIF26B, KIT, L1CAM, LAMA2, LCP1, LGALS3, LOC102723996, LRATD2, LRPAP1, LTBP2, LXN, MAL2, MAP2K6, MAP3K21, MATN2, MCTP2, MECOM, MELTF, MEST, MFAP5, MGLL, MGP, MMP3, MOXD1, MSC, MT1E, MTARC1, MXRA5, N4BP3, NCAM1, NEBL, NGEF, NPTXR, NR2F1, NRL, NSG2, NTRK2, OSR1, OTUD1, P2RX6, PAPPA2, PDE9A, PDGFRL, PDIA2, PDK4, PEAR1, PLAAT4, PLAC9, PLCD4, PLEKHA7, PLEKHS1, PLXNA2, PLXNA4, PODXL, POLR3B, PRAG1, PRR22, PRRG4, PRRX1, PSG4, PSG5, PSG9, PSORS1C1, PSTK, PTPRZ1, QPCT, RAB26, RAET1E, RAMP1, RBP4, RIMS4, RSPO2, S100A1, S100A3, S100A8, S100A9, SAT1, SBSPON, SCARA5, SEMA3A, SH2D6, SH3BGRL2, SIX2, SLC16A6, SLC18A3, SLC2A10, SLC44A1, SLC46A3, SLC7A2, SLC7A5, SLPI, SNCAIP, SORL1, SOX8, SPON2, SSC5D, ST3GAL5, SVEP1, SYT12, SYT16, TAFA3, TDO2, TFCP2L1, TMEM151A, TMEM200A, TMEM45A, TMTC1, TNC, TNFRSF11B, TNFSF10, TNIP3, TOX2, TPD52L1, TRIM29, TSPAN1, UACA, VSIR, XDH, ZCCHC24, ZNF488
